Gene lists read by software from the paper's tables and supplementary files (Rummagene). Names were converted to human gene symbols, whatever the organism studied; row order is not kept.

Genes (7): DLEC1 KCNQ1 MYH7 NOS3 OLFML2B RNF207 TSSC4
Column: 41467_2022_Article_32821.nxml--Unnamed_0
Caption: ECG traits, we conducted gene-based meta-analyses of rare variants predicted by Variant Effect Predictor (VEP)**2**  Significant genes from gene-based meta-analysis for each ECG trait following conditional analysisQTNOS3KCNQ1RNF207OLFML2BTSSC4MYH7JTTNNI3K*QRSDLEC1

Genes (74): ANKRD9 AP3M1 ARID2 ATP1B1 ATP2A1 ATP2A2 AZIN1 BAG3 C17orf58 CASQ2 CASR CAV1 CCDC141 CD36 CDKN1A CNOT1 CREBBP CRYBA1 FHOD3 GBF1 GMPR GOSR2 HLF IGF1R KCNE1 KCNH2 KCNJ2 KCNQ1 KCNQ4 KLF12 KLHL38 LAPTM4B LIG3 LITAF MRTFB MYBPC3 MYH6 MYOCD NACA NCOA2 NFIA NFKB1 NKX2-5 NOS1AP NRAP PM20D1 POPDC1 PPARGC1B PRKCA RNF207 SENP2 SETBP1 SGIP1 SIPA1L1 SLC12A7 SLC27A6 SLC4A3 SLC4A4 SLC8A1 SLIT2 SMARCAD1 SP3 SPATS2L SUCLA2 SYNPO2L TBX5 TCEA3 TMEM44 VTI1A WIPF1 YPEL2 ZFPM2 ZNF37A ZNF592
Column: 41467_2022_32821_MOESM4_ESM.xlsx-Data_4-Unnamed_1
Caption: of 252,977 individuals of European (84%), Hispanic/Latino (7.7%), African (6.7%), South and South-East Asian (<**1**)  Supplementary Data 1–25

Genes (166): ABCC1 ABCC8 AMMECR1L AMPD3 ANKRD9 AOPEP ARID2 ARIH2 ARMC3 ATP1B3 ATP2A1 ATP2A2 AZIN1 BEND3 BRWD1 BTBD10 C10orf71 CABLES2 CACNB2 CAMK2D CASQ2 CASR CASZ1 CAV1 CAVIN4 CD36 CD53 CDC42BPA CDK13 CDKN1A CHRNB4 CLUH CNNM3 COPS4 CREBBP CRYBA1 CTSS CUL4A CUX1 DDX27 DGKD DNAJB5 DTL EEF1A2 EIF5A FAAP20 FAM9B FGF5 FXYD4 GALNT8 GATA4 GBF1 GGT7 GMPR GOSR2 HDAC5 HEY2 HLA-DRB5 HNRNPH1 IFRD1 ITPKA ITPR2 JADE2 KANK2 KCNA7 KCNE1 KCNH2 KCNJ2 KCNJ4 KCNK13 KCNK3 KCNQ1 KCNQ4 KCTD1 KDM1B KIAA0232 KLF11 KLF12 LAMB2 LAPTM4B LIG3 LIN54 LITAF LRCH1 LTAP1 MAST2 MBTD1 MIGA1 MITF MPPED2 MYBPC3 NANOS1 NCOA2 NCOA7 NDUFAF1 NEURL4 NFIA NFIC NFKB1 NKX2-5 NOA1 NOS1AP NR3C2 NUCKS1 NYAP1 PHF20L1 PIP4K2A PMP22 PNMT POLR2D PON2 POPDC1 PP2D1 PPARGC1A PPP5C PRKCA PROX1 PRR35 PRRC2B PTH PXN RAI1 RANBP6 RFTN2 RNF150 RNF207 ROPN1L RUFY1 SENP2 SGIP1 SIPA1L1 SLC12A7 SLC16A12 SLC16A4 SLC27A6 SLC2A12 SLC2A5 SLC4A3 SLC4A4 SLC8A1 SMARCAD1 SP3 SPATS2L SPON2 SSPN STARD3 STAT3 STK39 SYNPO2L TASOR TBX5 TCEA3 THRB TMEM131L TMEM44 TPM3 TRAK1 TTC7B USP40 XPO7 YPEL2 ZFPM2 ZMIZ1 ZNF37A ZNF385D ZNF592
Column: 41467_2022_32821_MOESM4_ESM.xlsx-Data_5-Unnamed_3
Caption: of 252,977 individuals of European (84%), Hispanic/Latino (7.7%), African (6.7%), South and South-East Asian (<**1**)  Supplementary Data 1–25

Genes (138): ABCC8 ANKRD9 AOPEP ARID2 ARNT ATP2A1 ATP2A2 AZIN1 BEND3 BRWD1 C10orf71 CABLES2 CACNA1D CACNB2 CAMK2D CASR CDK13 CDKN1A CLUH CNNM3 COL21A1 CREBBP CTSS CUL4A CUX1 DDX27 DGKD DNAJB5 DNAJB6 DTL EEF1A2 ENTPD6 EPAS1 FAM9B FERMT2 FHIP1A FHOD3 FOXN3 FXYD4 GATA4 GBF1 GLUL GMPR GOSR2 GSDMB HDAC5 HEY2 HNRNPH1 HSPB7 IFRD1 IGF1R JADE2 KANK2 KCNA7 KCND3 KCNE1 KCNH2 KCNJ2 KCNJ4 KCNQ1 KCNQ4 KDELR3 KDM1B KIAA0232 KLF12 LAPTM4B LIG3 LIN54 LITAF LPP LRCH1 LTBP2 MCOLN1 MITF MPPED2 MYL3 MYOM2 NACA NCOA2 NCOA7 NDUFAF1 NFIC NFKB1 NKX2-5 NOS1AP NUCKS1 OBSCN PON2 POPDC1 PPP5C PRKCA PRR35 PTAR1 PTH PXN RAI1 RIOK1 RNF150 RNF207 RTF1 SENP2 SERTAD2 SGIP1 SLC12A7 SLC16A12 SLC16A4 SLC27A6 SLC2A12 SLC2A4 SLC4A3 SLC4A4 SLC4A7 SLC8A1 SMARCAD1 SP3 SPATS2L SPDYE3 STAT3 STAU1 SYNPO2L TASOR TCEA3 TCF7L1 THRB TMEM44 TPM3 TRPC4AP TSC22D4 TTC7B VTI1A YPEL2 ZFPM1 ZFPM2 ZMIZ1 ZNF37A ZNF385D ZNF579 ZNF592
Column: 41467_2022_32821_MOESM4_ESM.xlsx-Data_7-Unnamed_3
Caption: of 252,977 individuals of European (84%), Hispanic/Latino (7.7%), African (6.7%), South and South-East Asian (<**1**)  Supplementary Data 1–25

Genes (124): ACBD6 ACTN2 ADAMTS6 ANKRD1 ANKRD28 ANKRD50 AOPEP ARHGAP24 ARHGAP42 ATP2A2 BAG3 BMP2 CASQ2 CAV1 CAVIN2 CDC27 CDK6 CDKN1A CHPF COG5 CRIM1 DEFB136 DKK1 E2F6 EML1 EPAS1 FADS2 FAM13B FER FHL2 FHOD3 FNDC1 GAS7 GATA6 GRB7 HABP2 HCN1 HEMK2 HLF HMGA2 ID2 IGF1R IGFBP3 IRS1 IRX2 IRX3 IRX4 JMJD1C KCND3 KCNQ1 KLF12 KLF2 KLF7 KLHL38 LRIG1 LSM3 MAP2K4 MAP3K7 MARCHF3 MFHAS1 MITF MYBPC2 MYL12A MYO1A MYOM2 N4BP2L2 NACC2 NCOA6 NFIA NFIB NOS1AP NOTCH2 NPAS2 NRG1 NTAN1 NUCKS1 NUDT4 PALLD PDE1A PDHX PDLIM5 PDS5B PDXDC1 PDZRN3 PHLDA1 PLN PPARG PPARGC1A PPARGC1B PRDM16 PRDM6 PRKCA PRR16 RBFOX1 RBM20 RGS6 RNF207 RSPO3 SENP2 SETBP1 SKI SKOR2 SLC38A2 SLC41A1 SRL SYNPO2L TAPT1 TBX20 TBX5 TCEA3 TCF12 TNNC1 UBR5 UBXN11 USP34 WNT8A XPO1 XPO7 YIPF5 YPEL2 ZBTB4 ZFPM1 ZNF358 ZNF503
Column: 41467_2022_32821_MOESM4_ESM.xlsx-Data_8-Unnamed_3
Caption: of 252,977 individuals of European (84%), Hispanic/Latino (7.7%), African (6.7%), South and South-East Asian (<**1**)  Supplementary Data 1–25

Genes (28): AOPEP CDKN1A EPAS1 FAAP20 FAM13B FHOD3 GSDMB IFT81 IGF1R KCND3 KCNQ1 KLF12 MCOLN1 MITF MYOM2 NACA NUCKS1 PRKCA RNF207 SCN5A SENP2 SLC35F1 SLC4A3 TCEA3 TRPC4AP VTI1A YPEL2 ZFPM1
Column: 41467_2022_32821_MOESM4_ESM.xlsx-Data_9-Unnamed_7
Caption: of 252,977 individuals of European (84%), Hispanic/Latino (7.7%), African (6.7%), South and South-East Asian (<**1**)  Supplementary Data 1–25

Genes (27): ATP2A2 CDKN1A EPAS1 FAF1 FHOD3 KCND3 KCNQ1 KLF12 MAP2K4 MITF MYH7B MYOM2 NACA NKX2-5 NOS1AP PRKCA PTCH1 RNF207 SENP2 SKI TBX20 TCAP TCEA3 VTI1A YPEL2 ZFPM1 ZNF358
Column: 41467_2022_32821_MOESM4_ESM.xlsx-Data_9-Unnamed_8
Caption: of 252,977 individuals of European (84%), Hispanic/Latino (7.7%), African (6.7%), South and South-East Asian (<**1**)  Supplementary Data 1–25

Genes (28): ANAPC7 AOPEP CDKN1A DNAJC11 EPAS1 FAAP20 FAF1 FHOD3 IGF1R KCND3 KCNQ1 KLF12 MITF MYH7B MYOCD NUCKS1 OBSL1 ORMDL3 PRKCA PTGES3 SCN5A SENP2 TBX20 TCEA3 VTI1A WNT8A YPEL2 ZFPM1
Column: 41467_2022_32821_MOESM4_ESM.xlsx-Data_9-Unnamed_18
Caption: of 252,977 individuals of European (84%), Hispanic/Latino (7.7%), African (6.7%), South and South-East Asian (<**1**)  Supplementary Data 1–25

Genes (28): AOPEP CDKN1A EPAS1 FHOD3 GRB7 IGF1R KCND3 KCNQ1 KLF12 MITF MYOCD MYOM2 MYOT NACA NKX2-5 NOS1AP NUCKS1 OBSL1 PRKCA RNF207 SENP2 SKI TBX20 TCEA3 VTI1A YPEL2 ZFPM1 ZNF358
Column: 41467_2022_32821_MOESM4_ESM.xlsx-Data_9-Unnamed_19
Caption: of 252,977 individuals of European (84%), Hispanic/Latino (7.7%), African (6.7%), South and South-East Asian (<**1**)  Supplementary Data 1–25

Genes (10): DLEC1 KCNH2 KCNQ1 MYH7 NOS3 OLFML2B RNF207 SCN5A TNNI3K TSSC4
Column: 41467_2022_32821_MOESM4_ESM.xlsx-Data_11-Unnamed_1
Caption: of 252,977 individuals of European (84%), Hispanic/Latino (7.7%), African (6.7%), South and South-East Asian (<**1**)  Supplementary Data 1–25

Genes (43): ANKRD28 ASB16 BAG3 BRWD1 BTD C10orf71 CABLES2 CASR CCDC141 CD36 CLCNKA CLUH CORO7 CUL4A ECD FADS2 GPR157 GSDMB KCNA7 KCNE1 KLF2 KLHL38 LAMTOR5 MANBA MAST2 MYH7B NACA NEXN PITX3 PON2 POPDC2 PRRC2B PSMG1 RNF207 SCAP SENP2 SLC16A1 SLC4A7 SMARCAD1 SYNPO2L TTN ZNF33A ZNF676
Column: 41467_2022_32821_MOESM4_ESM.xlsx-Data_12a-Unnamed_9
Caption: of 252,977 individuals of European (84%), Hispanic/Latino (7.7%), African (6.7%), South and South-East Asian (<**1**)  Supplementary Data 1–25

Genes (41): ANKRD28 ASB16 BAG3 BRWD1 BTD C10orf71 CABLES2 CASR CCDC141 CD36 CLCNKA CLUH CORO7 CUL4A ECD FADS2 GPR157 GSDMB KCNA7 KCNE1 KLF2 KLHL38 LAMTOR5 MANBA MAST2 MYH7B NACA NEXN PITX3 PON2 POPDC2 PSMG1 RNF207 SENP2 SLC16A1 SLC4A7 SMARCAD1 SYNPO2L TTN ZNF33A ZNF676
Column: 41467_2022_32821_MOESM4_ESM.xlsx-Data_12a-Unnamed_10
Caption: of 252,977 individuals of European (84%), Hispanic/Latino (7.7%), African (6.7%), South and South-East Asian (<**1**)  Supplementary Data 1–25

Genes (176): ABCC8 ACBD6 ACSS2 ACTN2 ALPK3 AMMECR1L ANKRD1 ANKRD28 ANKRD9 ANXA7 ARHGAP24 ARID2 ARMC3 ATP1B3 ATP2A2 BACH1 BAG3 BRWD1 BTBD10 C10orf71 CABLES2 CACNA1D CAMK2D CASQ2 CASR CASZ1 CCDC141 CCDC66 CD36 CDC42BPA CDK13 CDK6 CDKN1A CDKN2C CFAP70 CLCNKA CLUH CNNM3 CNOT1 COG5 CRIM1 CUL4A DNAJB5 DNAJC9 DTL E2F6 ECD EHBP1L1 EIF5A EML1 ENTPD6 EPAS1 FAAP20 FAF1 FAM13B FAM149B1 FCF1 FER FERMT2 FGF5 FHOD3 GATA4 GBF1 GMPR GPR157 GSDMB HDAC5 HNRNPH1 HSPB7 IFRD1 IFT81 IGF1R ILRUN INTS7 JADE2 KCNA7 KCND3 KCNE1 KCNH2 KCNQ1 KCNQ4 KLF11 KLF12 KLF2 LRCH1 LSM3 LTBP3 MANBA MAST2 MBTD1 MITF MPPED2 MYH7B MYL3 NACA NCOA2 NEXN NFIA NFIC NOA1 NOS1AP NPAS2 NRG1 NUCKS1 NUDT13 NYAP1 ORMDL3 P4HA1 P4HTM PDE1A PDS5B PDZRN3 PIK3R3 PITX3 PMP22 POMT1 PON2 PPARGC1A PPP5C PPTC7 PRDM16 PRKCA PRRC2B PSMG1 PTAR1 PTGES3 PTPRJ PXN RAI1 RANBP6 REST RIOK1 SCAP SCN5A SDF2 SENP2 SERTAD2 SETBP1 SLC16A4 SLC27A6 SLC2A4 SLC35F1 SLC38A2 SLC4A4 SLC4A7 SLC8A1 SMARCAD1 SPATS2L STAU1 STK39 TASOR TBX5 TCEA3 TCF7L1 TKT TMEM131L TMEM258 TMUB2 TRAK1 TRPC4AP TSC22D4 TTN UBAP2L UBR5 USP34 VTI1A WSB1 XPO7 YLPM1 YPEL2 ZBTB4 ZMIZ1 ZNF248 ZNF25 ZNF33A ZNF676
Column: 41467_2022_32821_MOESM4_ESM.xlsx-Data_12b-Unnamed_8
Caption: of 252,977 individuals of European (84%), Hispanic/Latino (7.7%), African (6.7%), South and South-East Asian (<**1**)  Supplementary Data 1–25

Genes (147): ABCC8 ACTN2 ANKRD52 ANKRD9 ANKS1A AREL1 ARHGAP30 ASPDH ATP13A3 ATP5MF BLOC1S1 C1orf226 CARM1 CASQ2 CAV1 CAVIN4 CD36 CENPE CENPW CHRNB1 CLCNKA CLK4 CNNM3 CNPY4 CPSF7 CUEDC2 DALRD3 DBX2 DEK DSP ECD EDEM2 EIF5A ELMOD3 ERBB2 ETF1 FADS1 FADS2 FADS3 FAM13B FAM149B1 FER GINS1 GPANK1 GPN3 GPS2 GPX1 HAND2 HIF3A HLF HROB HSPB7 IFRD1 KCNA7 KCNJ4 KCNK13 KDM1B KLF12 LAPTM4B LIG3 LITAF LRRN4CL LSMEM1 LZTFL1 MAST2 MEPCE MPPED2 MYH7B MYL12A MYL12B NDRG4 NDUFAF1 NEUROG2 NOS1AP NOTCH4 NUCKS1 NUDT13 NYAP1 OIP5 OIT3 P4HTM PDZRN3 PGAP3 PIK3R3 PILRA PILRB PITX3 PKDCC PKP2 PNMA8B PNMT PON2 POPDC1 POPDC2 PPP2R5A PPP5C PRKCA PROM1 PSMG1 PTAR1 PTPRJ PVRIG PXN QRICH1 RAD9B RBP7 RFFL RIOK1 RNF150 RNF207 RPL41 RPRML S100A6 SEC11A SENP2 SGIP1 SLC16A1 SLC27A6 SLC2A12 SLC2A4 SLC41A1 SNRNP48 SPATS2L SPNS1 SYNPO2L TAPT1 TBX21 TCEA3 TECPR2 THAP9 THRB TMEM258 TMEM69 TPMT TRAK1 TRMT6 TRPM7 TSC22D4 UBAP2L ZBTB3 ZCWPW1 ZNF257 ZNF358 ZNF441 ZNF676 ZNRF2 ZSWIM8
Column: 41467_2022_32821_MOESM4_ESM.xlsx-Data_13-Unnamed_11
Caption: of 252,977 individuals of European (84%), Hispanic/Latino (7.7%), African (6.7%), South and South-East Asian (<**1**)  Supplementary Data 1–25

Genes (41): ANGEL2 BACH1 BNIP1 BRWD1 CACNA1E CASQ2 CAV2 CD44 CDK6 CEP20 ELOVL3 FBXO32 FEZ2 HABP2 IRS1 KLHL3 KSR1 LRCH1 MAST2 MCU MITF MYO1A NCKIPSD NCOA2 NFIA NFKB2 NUP214 PNMA8B PPP1CC PPTC7 PROZ QKI RGS6 SLC26A9 STARD13 STX6 TMEM178A USP34 VANGL1 VEZF1 YPEL2
Column: 41467_2022_32821_MOESM4_ESM.xlsx-Data_14a-Unnamed_6
Caption: of 252,977 individuals of European (84%), Hispanic/Latino (7.7%), African (6.7%), South and South-East Asian (<**1**)  Supplementary Data 1–25

Genes (16): APMAP CD44 CDK6 ELOVL3 GARS1 KCNJ15 LRCH1 NCOA2 NFKB2 PACSIN1 PPP2R5A PROCR SLC9B1 SMARCC2 SNRNP48 TAPT1
Column: 41467_2022_32821_MOESM4_ESM.xlsx-Data_14a-Unnamed_7
Caption: of 252,977 individuals of European (84%), Hispanic/Latino (7.7%), African (6.7%), South and South-East Asian (<**1**)  Supplementary Data 1–25

Genes (59): ARID2 ASIP ATP6V0E1 AVPR1B BACH1 BEST1 BRWD1 CATSPER4 CCT8 CDK6 CREBRF DSP FAM216A FAM78A FBXO32 FERMT2 GRB7 GRM4 GRN ISOC1 KSR1 LPIN2 LRCH1 LRP1 LTBP2 LURAP1 MFHAS1 MYO1A N4BP2L1 NACA NDRG4 NEK9 NUDT13 NUP210L P4HA1 PACSIN1 PDS5B PLK2 PPP2R5A PROZ PRRC2B RAPGEF1 RNF7 RUFY1 SCGB1D4 SERTAD2 SETD6 SETX STAU1 TAC3 UCK1 USP34 USP4 XPR1 YLPM1 ZBTB39 ZNF341 ZNF592 ZSCAN2
Column: 41467_2022_32821_MOESM4_ESM.xlsx-Data_14b-Unnamed_6
Caption: of 252,977 individuals of European (84%), Hispanic/Latino (7.7%), African (6.7%), South and South-East Asian (<**1**)  Supplementary Data 1–25

Genes (732): AAK1 ABCC9 ABL1 ABLIM3 ACOT13 ACOX3 ACTA1 ACTA2 ACTB ACTC1 ACTL6A ACTN1 ACTN4 ACVR1 ACVR1B ACVR1C ADAM12 ADAM28 ADAM9 AGO1 AGO3 AHR AK1 AK6 AKAP1 AKR1B1 AKT1 AKT1S1 AKT2 AKT3 ALAD ALPK3 ALPP ANP32A AP2A1 AP3B2 APPL1 AR ARAF ARHGAP9 ARHGDIB ARHGEF1 ARID1B ARNT ARNT2 ARRB2 ASH2L ATF1 ATF2 ATF3 ATP5F1A ATXN1 AXIN1 AZI2 BAG2 BAG3 BAIAP2 BCL11A BCL2 BCL2A1 BCL3 BCL6 BCL7A BCOR BEND3 BLOC1S1 BMI1 BMPR1A BMPR1B BMX BRAF BRCA1 BSG BTK BTRC C2CD5 CACNA1A CAD CALML3 CAMKK2 CAPN1 CAPZB CARM1 CAV3 CBFA2T2 CBX2 CBX3 CBX4 CBX6 CBX8 CCN3 CCNB2 CCNC CCND2 CCNE1 CCNK CD53 CDC34 CDC73 CDK13 CDK18 CDK7 CDK8 CDK9 CEBPB CEP250 CEP44 CGN CHAMP1 CHCHD3 CHD4 CHD8 CHD9 CHERP CHUK CIITA CKM CLDN11 CLK3 CNOT8 COQ8A COXFA4 CPAP CPOX CREBBP CREM CRIP2 CRK CRTC1 CRYAB CSF1 CSK CSMD1 CSNK1A1 CSNK2A1 CSNK2A2 CSRP3 CTBP1 CTBP2 DAXX DBN1 DCAF7 DCC DCK DCTPP1 DDX39B DDX46 DECR1 DENND4A DES DGKG DHX30 DIAPH2 DICER1 DMD DNAH9 DNAJA3 DOK2 DROSHA DVL1 DVL2 DVL3 E2F3 E2F4 E2F5 E2F6 EGFR EGR1 EHMT1 EIF2AK3 EIF4E2 EIF4EBP1 EIF4G1 EIF4G3 ELF1 ELOC EP300 EPHA1 ERLIN1 ESR1 ESR2 ESRRA ETS1 ETV6 EWSR1 EZH2 FAM53C FHL2 FKBP5 FLNB FLNC FN3K FOS FOXH1 FOXO1 FOXO3 FOXO4 FRY FRYL G3BP1 GAB1 GAPVD1 GAS7 GATA1 GATA2 GATA4 GCH1 GET1 GFPT1 GHR GIPC1 GJA1 GMEB1 GOLGA2 GPR88 GSK3A GSK3B GYG1 GYS1 H1-3 H3-3A H3-3B H3C12 H3C13 H3C14 H3C15 H3C4 H4C11 H4C16 H4C3 H4C8 HADHA HAND1 HAND2 HAUS7 HCFC1 HDAC1 HDAC11 HDAC2 HDAC3 HDAC4 HDAC5 HDAC6 HDAC7 HDAC8 HDAC9 HELZ2 HEYL HIF1A HIPK1 HIPK2 HIVEP2 HMGA1 HMOX1 HNF4A HNRNPAB HNRNPDL HNRNPH1 HOXA9 HRNR HSF1 HSF4 HSP90AA1 HSPA1L HSPA8 HSPA9 HSPB1 HSPB2 HSPB8 ICAM5 IDI2 IGF1R IKBKB IKZF4 ING1 ING4 INHBA INO80B INPPL1 INSL6 INSR IRF2 IRS1 IRS2 ITGA7 ITGB1 ITGB5 ITM2B JUN KANSL1 KAT2A KAT2B KAT5 KAT8 KDM1A KDM2B KHDRBS1 KIF13B KIF1B KIF1C KIT KLC3 KLC4 KLF1 KLF12 KLF5 KMT2A KPNA1 KPNA2 KPNA5 KPNB1 KRT74 L3MBTL2 LARP1 LDB3 LIMK2 LIN52 LIN54 LIN9 LMNA LPAR4 LRPAP1 LRRC4 LRSAM1 LSR LUC7L2 LUC7L3 MAD2L2 MAGI1 MAML3 MAP1S MAP2K1 MAP2K2 MAP3K2 MAP3K20 MAP3K3 MAP3K5 MAP3K7 MAP4K5 MAPK1 MAPK14 MAPK3 MAPK6 MAPK8 MAPK9 MAPKAPK2 MARK2 MARK3 MAST2 MAST3 MATR3 MAX MBD1 MBD3 MCAT MDM2 MECOM MED1 MED14 MED15 MED16 MED17 MED18 MED19 MED20 MED21 MED23 MED24 MED26 MED28 MED31 MED7 MED8 MED9 MEF2A MEF2C MEF2D MEIS1 MGA MLLT1 MTA1 MTMR6 MTOR MYB MYBL2 MYC MYH10 MYH6 MYH9 MYL1 MYL2 MYL3 MYL6 MYNN MYO1C MYO1G MYOD1 MYOG MYOZ1 MYOZ2 NADK NCBP1 NCOA1 NCOA2 NCOA3 NCOA6 NCOR1 NCOR2 NEB NECAB2 NEK6 NET1 NFKB1 NFKBIA NFYA NKRF NKX2-5 NLK NOL8 NOS2 NOS3 NOTCH2 NPHP1 NQO2 NR1H3 NR2F2 NR3C1 NR4A1 NRG1 NUFIP2 OGT OSBPL1A OSBPL3 OSR1 OTOP2 P3H1 PACSIN3 PAK1 PAK4 PANX3 PBXIP1 PCDH12 PCDH9 PCGF1 PCGF3 PCGF5 PCGF6 PDE3A PDE4A PDPK1 PDZD11 PEG3 PFKFB2 PGR PHB1 PHC1 PHC2 PHC3 PIK3C2A PIK3C3 PIK3CA PIK3R1 PIK3R2 PIKFYVE PIN1 PIP4K2A PIP4K2C PIP5K1B PKD2 PKN3 PLPP3 PML POLR2A POU2F1 POU2F3 PPARA PPARD PPARG PPARGC1A PPIG PPP1CA PPP1CB PPP1CC PPP1R12A PPP1R12C PPP1R3A PPP2R1A PPP6R2 PRDX1 PRKAA1 PRKAA2 PRKAB2 PRKACA PRKACB PRKACG PRKAG1 PRKAR1A PRKAR1B PRKAR2A PRKCA PRKCE PRKCQ PRKD2 PRMT2 PRPF40A PRRC1 PTEN PTGS2 PTK2B PTPN1 PTPN18 PUF60 PYGL PYGM QKI RAB11FIP1 RAB11FIP2 RANBP3 RARA RASA1 RASAL2 RBAK RBBP4 RBBP5 RBBP7 RBFOX1 RBFOX2 RBL1 RBL2 RBM17 RBM33 RBPMS RCOR1 REEP1 REL RELA RGS14 RHOXF2 RING1 RNF2 RNPS1 ROCK1 RPS27A RPS6KA2 RUNX1T1 RUNX2 RUNX3 RUVBL1 RXRA RXRB RYBP SACK1A SAP18 SAP30 SCIN SCMH1 SCN5A SDHB SEC16A SERF2 SETDB1 SF1 SFN SGK1 SHC1 SHROOM2 SIK2 SIK3 SIN3A SIN3B SIRT1 SLC1A5 SLC25A13 SLC25A4 SLC25A5 SLC2A4 SLC34A1 SLC7A1 SMAD1 SMAD2 SMAD3 SMAD4 SMAD5 SMAD7 SMAD9 SMARCA4 SMARCA5 SMARCB1 SMARCC1 SMARCC2 SMO SMURF2 SNIP1 SNTB1 SNTB2 SNW1 SORBS3 SOX9 SP1 SPART SPDYA SPEG SPEN SPP1 SRC SRCAP SREBF1 SREBF2 SRF STAT1 STAT5B STAT6 STK11 STOM STRADB STRAP SUB1 SUDS3 SUMO1 TADA3 TAF1 TAF12 TAF4 TAF5L TAF7 TAF7L TAF9B TAOK3 TAX1BP1 TBC1D1 TBKBP1 TBL1X TBL1XR1 TBP TCAP TCERG1 TCF3 TEAD1 TEAD3 TEC TESK2 TFDP1 TFDP2 TGFB1I1 TGFBR2 TGS1 THEM6 THOC6 THRA THRB TIAL1 TLN2 TLX1 TMEM94 TMOD1 TMX1 TNFRSF11A TNFRSF1B TNFRSF8 TNIP2 TNK1 TNNC1 TNNI3 TNNT1 TNNT2 TNPO3 TOB1 TOX4 TP53 TP63 TP73 TRAF2 TRAF3IP3 TRAF4 TRIB3 TRIM21 TRIM24 TRIM63 TRIP10 TRIP11 TRIP6 TRRAP TSC1 TSC2 TSLIG3A TUB TUT1 TWIST1 UBAP2L UBASH3A UBB UBC UBE2D4 UBE2I UNC45A UPF2 USP11 USP7 UTP6 UTRN VASP VCL VDR VEGFB WBP11 WDR35 WDR5 WIPF2 WNT16 WWOX WWTR1 XPOT YAF2 YAP1 YWHAB YWHAE YWHAQ YWHAZ YY1 ZBTB16 ZBTB17 ZBTB33 ZFP36L2 ZFPM1 ZFYVE9 ZMYM2 ZMYM3 ZMYND8 ZNF106 ZNF207 ZNF443 ZNF703
Column: 41467_2022_32821_MOESM4_ESM.xlsx-Data_16-Supplementary_Data_16_DEPICT_pathway_gene-set_enrichment_results_for_QT_JT_and_QRS_multi-ancestry_meta-analysis
Caption: of 252,977 individuals of European (84%), Hispanic/Latino (7.7%), African (6.7%), South and South-East Asian (<**1**)  Supplementary Data 1–25

Genes (100): ABCC1 ABCC8 AMMECR1L ANKRD1 ARMC3 ARNT BRD10 BRWD1 C10orf71 CACNB2 CAMK2D CASQ2 CASZ1 CAVIN2 CAVIN4 CDC42BPA CDK13 CHRNB4 CLUH COPRS CUL4A DAG1 DEK DGKD DNAJB5 DTL FGF5 FXYD4 GALNT8 GATA4 HAND2 HEY2 HLA-DRB5 IRX3 ITPR2 JADE2 KANK2 KCNA7 KCNJ4 KCNK13 KCNK3 KCTD1 KIAA0232 KLF11 LAMA5 LRCH1 LSMEM1 MAP2K4 MARCHF6 MBTD1 MITF MPPED2 NANOS1 NEXN NFIA NFIC PHF20L1 PIGQ PMP22 PNMT PON2 POPDC2 PPARGC1A PPP5C PROX1 PRRC2B PRRX1 PTCH1 PTH PXN QKI RBM15 REST RNF150 RNF7 RREB1 RTF1 RUFY1 SAP30L SEC31A SKI SLC16A1 SLC16A12 SLC2A12 SLC2A4 TASOR TBX20 TET3 THRB TRAK1 TSC22D4 WSB1 XPO7 ZCCHC14 ZMIZ1 ZNF358 ZNF385D ZNF462 ZNF579 ZNF676
Column: 41467_2022_32821_MOESM4_ESM.xlsx-Data_17-Unnamed_4
Caption: of 252,977 individuals of European (84%), Hispanic/Latino (7.7%), African (6.7%), South and South-East Asian (<**1**)  Supplementary Data 1–25

Genes (90): ABCC1 ABCC8 AMMECR1L AOPEP AREL1 ARIH2 ARMC3 ATP1B3 BRWD1 C10orf71 CABLES2 CACNB2 CAMK2D CASQ2 CASZ1 CDC42BPA CDK13 CHRNB4 CLUH CNNM3 CTSS CUL4A DGKD DNAJB5 DTL FAAP20 FGF5 FXYD4 GALNT8 GATA4 GGT7 HLA-DRB5 IFRD1 ITPR2 JADE2 KANK2 KCNA7 KCNJ4 KCNK13 KCNK3 KCTD1 KDM1B KIAA0232 KLF11 LIN54 LRCH1 MAST2 MBTD1 MIGA1 MITF MPPED2 NANOS1 NCOA7 NDUFAF1 NEURL4 NFIA NFIC NOA1 NYAP1 PHF20L1 PMP22 PNMT PON2 POPDC2 PPARGC1A PPP5C PROX1 PRR35 PRRC2B PTH PXN RAI1 RANBP6 RNF150 ROPN1L RUFY1 SLC16A12 SLC16A4 SLC2A12 SLC2A5 STK39 TASOR THRB TMEM131L TPM3 TRAK1 XPO7 ZMIZ1 ZNF358 ZNF385D
Column: 41467_2022_32821_MOESM4_ESM.xlsx-Data_17-Unnamed_9
Caption: of 252,977 individuals of European (84%), Hispanic/Latino (7.7%), African (6.7%), South and South-East Asian (<**1**)  Supplementary Data 1–25

Genes (42): ABCC1 AMMECR1L ANKRD1 BRD10 BRWD1 C10orf71 CAMK2D CASZ1 CDK13 DEK DTL HAND2 HEY2 IFRD1 JADE2 KIAA0232 KLF11 MARCHF6 MBTD1 MITF NFIA NFIC PHF20L1 POPDC2 PPP5C PRRX1 QKI RBM15 SAP30L SLC16A1 TASOR TBX20 TET3 TFDP2 TMEM131L TRAK1 WSB1 XPO7 ZCCHC14 ZMIZ1 ZNF358 ZNF579
Column: 41467_2022_32821_MOESM4_ESM.xlsx-Data_17-Unnamed_15
Caption: of 252,977 individuals of European (84%), Hispanic/Latino (7.7%), African (6.7%), South and South-East Asian (<**1**)  Supplementary Data 1–25

Genes (87): ABCC8 ARNT BMAL1 C10orf71 CACNA1D CACNB2 CACUL1 CAMK2D CASZ1 CDK13 CLUH CNNM3 COPRS CUL4A DEK DGKD DNAJB5 DNAJB6 DSP EGLN3 EPAS1 ERG FAF1 FERMT2 FHOD3 FOXN3 GATA4 GLUL GPBP1 HAND2 HNRNPF IFRD1 IRX3 JADE2 KANK2 KCNA7 KCND3 KCNJ4 KIAA0232 LAMA5 LPP LRCH1 MAP2K4 MITF MPPED2 MYH7B MYOM2 NCOA7 NEK8 NFIC OBSCN PIGQ PON2 PPP1R35 PPP2R5A PPP5C PTAR1 PTCH1 PXN QKI RBM15 RNF150 RTF1 RUFY1 SEC31A SERTAD2 SKI SLC16A12 SLC2A12 SLC2A4 SLC4A7 STAU1 TASOR TBX20 TCAP TCF7L1 TET3 THRB UBAP2L WSB1 YLPM1 ZFPM1 ZMIZ1 ZNF358 ZNF385D ZNF462 ZNF579
Column: 41467_2022_32821_MOESM4_ESM.xlsx-Data_18-Unnamed_4
Caption: of 252,977 individuals of European (84%), Hispanic/Latino (7.7%), African (6.7%), South and South-East Asian (<**1**)  Supplementary Data 1–25

Genes (76): ABCC8 AOPEP ARNT BRWD1 C10orf71 CACNA1D CACNB2 CAMK2D CASZ1 CDK13 CLUH CNNM3 CUL4A DGKD DNAJB5 DNAJB6 DTL EEF1A2 ENTPD6 EPAS1 FAAP20 FERMT2 FHOD3 FOXN3 FXYD4 GATA4 GLUL GSDMB HNRNPH1 HSPB7 IFRD1 IGF1R JADE2 KANK2 KCNA7 KCND3 KCNJ4 KDM1B KIAA0232 LIN54 LPP LRCH1 LTBP2 MCOLN1 MITF MPPED2 MYOM2 NCOA7 NDUFAF1 NFIC OBSCN PON2 PPP5C PRR35 PTAR1 PTH PXN RIOK1 RNF150 SERTAD2 SLC16A12 SLC16A4 SLC2A12 SLC2A4 SLC4A7 SPTSSA STAU1 TASOR TCF7L1 THRB TPM3 TRPC4AP TSC22D4 ZFPM1 ZMIZ1 ZNF385D
Column: 41467_2022_32821_MOESM4_ESM.xlsx-Data_18-Unnamed_9
Caption: of 252,977 individuals of European (84%), Hispanic/Latino (7.7%), African (6.7%), South and South-East Asian (<**1**)  Supplementary Data 1–25

Genes (14): BRWD1 DSP FERMT2 GRB7 KSR1 LRCH1 NUP210L PLK2 PPP2R5A PROZ RUFY1 SERTAD2 STAU1 YLPM1
Column: 41467_2022_32821_MOESM4_ESM.xlsx-Data_18-Unnamed_14
Caption: of 252,977 individuals of European (84%), Hispanic/Latino (7.7%), African (6.7%), South and South-East Asian (<**1**)  Supplementary Data 1–25

Genes (73): ACTN2 ANKRD1 ANKRD50 AOPEP ARHGAP24 ARHGAP42 C1orf226 CATSPER4 CAVIN2 CD44 CDK6 COLQ E2F6 EML1 EPAS1 FER FHL2 GAS7 GATA4 GATA6 GPR22 GRB7 HCN1 HMGA2 ID2 IRS1 IRX2 IRX3 IRX4 KCND3 KCNQ1 KLF2 KLF7 LSM3 MARCHF3 MITF MYBPC2 MYOM2 MYOT NFIB NKX2-5 NOTCH2 NPAS2 NRBF2 NRG1 NUCKS1 OBSL1 PALLD PDE1A PDLIM5 PDS5B PDXDC1 PDZRN3 PHLDA1 PPARGC1A PPARGC1B PRDM6 PROM1 PRR16 RNF207 SKI SLC38A2 SRL STX6 TCEA3 TCF12 UBR5 USP34 YIPF5 YPEL2 ZFPM1 ZNF358 ZNF503
Column: 41467_2022_32821_MOESM4_ESM.xlsx-Data_19-Unnamed_4
Caption: of 252,977 individuals of European (84%), Hispanic/Latino (7.7%), African (6.7%), South and South-East Asian (<**1**)  Supplementary Data 1–25

Genes (54): ACBD6 ACTN2 ANKRD28 ANKRD50 AOPEP ARHGAP24 CDK6 COG5 CORO7-PAM16 DNAJC11 E2F6 EML1 EPAS1 FAAP20 FER FHL2 GAS7 HCN1 IRX4 KCND3 KCNQ1 KLF2 KLF7 LRMDA LSM3 MITF MYBPC2 NOTCH2 NPAS2 NRG1 NUCKS1 OBSL1 ORMDL3 PALLD PDE1A PDHX PDLIM5 PDS5B PDXDC1 PDZRN3 PPARGC1A PPARGC1B PRDM6 PROM1 SLC38A2 TCEA3 TCF12 UBR5 USP34 WNT8A YPEL2 ZBTB4 ZFPM1 ZNF358
Column: 41467_2022_32821_MOESM4_ESM.xlsx-Data_19-Unnamed_10
Caption: of 252,977 individuals of European (84%), Hispanic/Latino (7.7%), African (6.7%), South and South-East Asian (<**1**)  Supplementary Data 1–25

Genes (7): AVPR1B CATSPER4 CDK6 CREBRF MFHAS1 USP34 XPR1
Column: 41467_2022_32821_MOESM4_ESM.xlsx-Data_19-Unnamed_15
Caption: of 252,977 individuals of European (84%), Hispanic/Latino (7.7%), African (6.7%), South and South-East Asian (<**1**)  Supplementary Data 1–25

Genes (87): ABCC1 ABCC8 ACTN2 ADAMTS5 ADAMTS6 ARNT ATP1B1 ATP2A1 ATP2A2 AZIN1 CACNB2 CAMK2D CASQ2 CASR CATSPER4 CD36 CD44 CDC42BPA CDK13 CDK6 CDKN1A CHRNB1 CHRNB4 CLCNKA COLQ CREBBP CRIM1 DAG1 DKK1 DPT EDEM2 EGLN3 ENTPD6 EPAS1 ERG FEN1 FER FGF5 GFRA3 GLUL GPR22 GRK2 GSS HCN1 HLA-DRB5 IGF1R IGFBP3 ITPR2 KCNA7 KCNE1 KCNJ2 KCNJ4 KCNK13 KCNK3 KCNQ4 KDM2A KLHL38 LAMA5 MAP2K4 MAPT MITF NEK8 NFKB1 NOTCH2 NRG1 OBSCN PDE1A PLK2 PMP22 PON2 PPP5C PRKCA PRKCD PROM1 PTH SCUBE3 SLC12A7 SLC16A1 SLC2A4 SLC2A5 SLC4A3 STK39 THRB TKT TRPM7 TTN WNT8A
Column: 41467_2022_32821_MOESM4_ESM.xlsx-Data_20-Supplementary_Data_20_Potential_drug_targets_from_the_druggable_gene_set_database
Caption: of 252,977 individuals of European (84%), Hispanic/Latino (7.7%), African (6.7%), South and South-East Asian (<**1**)  Supplementary Data 1–25

Paper: PMC9436946
